Paper: PMC2997012
Gene lists read by software from the paper's tables and supplementary files (Rummagene). Names were converted to human gene symbols, whatever the organism studied; row order is not kept.

Column: 1471-2164-11-519.nxml--Motif_family
Genes (9): EP300 HNF4A NFE2 PLXNA2 REST SOAT1 SRF TP53 YY1
